Paper: PMC8888440
Source: Rummagene, which extracts columns of genes from supplementary tables. Genes are given as human symbols even where the study used another organism, and not in the table's order.

Column: DataSheet_1.docx-0-Antigen
Caption: cytometry tubes and stained as per below using an antibody panel as defined in **Supplementary Table 1**  Click here for additional data file
Genes (7): CD19 CD24 CD27 CD38 FCGR1A IL10 TNF

Column: DataSheet_1.docx-1-Antigen
Caption: cytometry tubes and stained as per below using an antibody panel as defined in **Supplementary Table 1**  Click here for additional data file
Genes (6): CD14 CD19 CD24 CD27 CD38 NCAM1

Column: DataSheet_1.docx-2-Antigen
Caption: cytometry tubes and stained as per below using an antibody panel as defined in **Supplementary Table 1**  Click here for additional data file
Genes (11): CD40 CD69 CR2 CXCR3 CXCR5 FAS FCRL5 IFNGR1 TLR7 TNFRSF13B TNFRSF13C
